Paper: PMC3570203
Source: Rummagene, which extracts columns of genes from supplementary tables. Genes are given as human symbols even where the study used another organism, and not in the table's order.

Column: v1.xml-Table_3-Gene
Genes (5): AURKB CHEK1 FOXM1 KIFC1 PLK1
